Paper: PMC11663335
Gene lists read by software from the paper's tables and supplementary files (Rummagene). Names were converted to human gene symbols, whatever the organism studied; row order is not kept.

Column: 13148_2024_1800_MOESM2_ESM.xlsx-Sheet1-Supplementary_Table_S1_Gene_sets_for_score_analysis
Genes (136): MAD2L1, COL12A1, DDX5, ARHGAP11A, RPL39, COL9A3, SERPINF1, JUN, PTTG1, CCNA2, ANLN, NEK2, ANGPTL4, RPS15A, COL5A1, AXL, CDKN3, CXCR4, CEP55, HMMR, CDK1, FSCN1, ASPN, BIRC7, EFEMP1, CD81, CRIP2, ASPM, TOP2A, CXCL6, ACTA2, HMGB1, C5orf46, LITAF, COL4A1, TSC22D3, SMC4, CENPN, HCFC1R1, MORF4L2, MXRA5, GPSM2, TPM2, CDC20, CENPA, TMEM45A, EIF4EBP1, SIRAL2, BIRC5, LMNB1, APOD, CENPW, FABP3, PDGFRB, SERPINA1, CD151, NUSAP1, CETN2, ZWINT, NUF2, CD74, GTSE1, KIF20B, COL11A1, CKAP2, PLK1, CCNB2, C11orf96, CENPF, TPX2, MKI67, CENPE, PCNA, SPTSSA, RAB34, SCCPDH, DLGAP5, IGFBP5, CENPK, KRTCAP3, UBE2T, DNAJB12, SLCO1B3, BCAP31, TNNI3, PLAU, BGN, RPL10, INHBA, CSPG4, DUSP1, CCL19, SERPINE1, RAB31, FOSB, ERRFI1, RPS4Y1, AZGP1, TROAP, DCBLD2, HTRA1, SFRP4, CAPG, POSTN, GJB2, HLA-DRB5, VCAN, FOS, AURKA, SRCAP, H2AZ1, FBLN1, CCDC80, IGFBP7, SNAI2, PRC1, MALL, LAGE3, NOTCH3, UBE2C, IGFBP2, TCEAL4, HMGB2, RGS1, PBK, KRT5, MXRA8, MAP1B, CDKN1C, REG1A, CCNB1, CXCL14, TIMP3, CCN2, MT1X, MFGE8

Column: 13148_2024_1800_MOESM2_ESM.xlsx-Sheet1-Unnamed_1
Genes (54): NOTCH1, ALX1, DAB2, LOXL2, MMP7, COL1A1, GCNT2, TGFB2, MMP2, IL1B, LEF1, TGFB3, BAMBI, TWIST1, ENG, JAG1, TCF7L2, WWTR1, CRB2, ACVR1, TGFBR2, IL6, SMAD4, AXIN2, CTNNB1, SMAD3, EZH2, TGFB1I1, ISL1, MYOCD, FN1, SDCBP, SNAI1, TGFB1, COL3A1, PDPN, CDH2, BMP7, AGER, BCL9L, RGCC, BMP4, ACTA2, MTOR, TGFBR1, HDAC2, VIM, FOXC1, GLIPR2, BMP2, MDK, COL1A2, SMAD2, S100A4

Column: 13148_2024_1800_MOESM2_ESM.xlsx-Sheet1-Unnamed_2
Genes (166): MYC, PCM1, FANCC, TAL1, KDM3A, PHF19, TFAP2C, MED12, LSM1, PIWIL2, APC, ASPM, FANCD2, CDH2, WNT7A, KAT6A, SCT, FGF4, NANOS2, BCL9L, GNL3, NES, FZD7, LDB2, PROX1, SALL1, EOMES, KIT, WNT9B, MED7, LRP5, SOX4, ELF5, TAF5L, NKAP, NOTCH2, BMPR1A, TCF7L1, KAT2A, PTN, ZC3H13, ZHX2, PRDM16, SOX9, PRDM14, VANGL2, DPPA2, SOX2, ESRRB, RTF1, KDM4C, IGF2BP1, EIF4E, NOG, POU5F1, SFRP1, SALL4, REST, PRRX1, TBX3, BMP7, ARID1A, METTL14, NCOA3, TCL1A, MTF2, JMJD1C, WDR62, LBH, HES1, PAX2, LIF, NOTCH1, MED21, TCF7L2, LIN28A, STAT3, BRAF, ZFP36L2, CNOT3, EIF4ENIF1, HOOK3, CUL4A, TUT4, WDR43, NR2E1, SKI, MED6, ELAVL1, PADI4, POFUT3, LOXL2, DIS3L2, SAV1, LIG4, MED17, MAPK8, CTR9, SRRT, CREBBP, CDC73, SMARCA4, STAG2, TAF6L, HMGA2, SMO, SIX2, DDX6, TET1, CNOT2, DLL1, DICER1, MED27, RIF1, MED10, PAX8, METTL3, SS18, LDB1, MCPH1, SPI1, TPT1, MED14, PELO, VPS72, TRIM8, NODAL, HNF1B, CNOT1, SMC1A, CTNNB1, LEO1, SETD1A, FGFR3, CD44, CDX2, MMP24, HES5, FGF10, KLF4, RAF1, TEAD3, BCL9, NANOG, PAF1, SETD6, NIPBL, KDM2B, TEAD1, MED28, MED24, FOXO3, MED30, YAP1, GATA2, CDKN2A, TEAD4, ASCL2, FOXO1, MED15, PLA2G2A, NFYA, KLF10, SMC3, FGFR1, RBPJ
